Source: Rummagene, which extracts columns of genes from supplementary tables. Genes are given as human symbols even where the study used another organism, and not in the table's order.

Genes (18): SS18L2, MPLKIP, CA3, BEX2, RBX1, NDUFS3, BPNT1, COX7C, COA3, TMEM14C, ATP5F1E, NDUFA2, UQCRQ, CHCHD2, ALG14, COPS9, COX6A1, BTF3
Column: main.nxml--Unnamed_0
Caption: genes that respond significantly differently to IFNγ between control and SZ cells (Fig. 5A; **Table 2**)  Top 20 genes significantly differentially expressed in IFNγ-treated compared to untreated cell lines in schizophrenia versus control NPCs (Signature D) – all downregulated. The right side of the table shows the effect of IFNγ treatment on the same genes in controls only, for comparison. See Supplementary Table 3D for differential expression results for all genes in this comparison. A negative logFC indicates downregulationGene SymbolNDUFA2NDUFS3SS18L2TMEM14CAC092279.2BEX2RBX1MPLKIPCOX6A1UQCRQAL033519.3ALG14ATP5F1EBPNT1BTF3CA3CHCHD2COA3COPS9COX7C

Paper: PMC9810540
